Paper: PMC4585671
Source: Rummagene, which extracts columns of genes from supplementary tables. Genes are given as human symbols even where the study used another organism, and not in the table's order.

Column: srep14107-s2.xls-DE_genes_AllPoolsIncluded-gene
Caption: Supplementary Table S3
Genes (22): DEFA1 FSTL3 FCGR3A HTRA4 CGB2 LGALS14 RPS17 DEFA1B CXCL9 TET3 LYZ KRT6A SASH1 CGB1 ARMS2 CGB8 LEP HK2 HLA-DRA MYO7B HBB SERPINB9

Column: srep14107-s2.xls-DE_genes_woPEpool1-gene
Caption: Supplementary Table S3
Genes (41): LYPD5 NDRG1 DEFA1B SASH1 MYO7B S100A8 HBB NRIP1 HK2 ZNF175 DEFA1 ARMS2 SIGLEC6 BTNL9 SH3BP5 THY1 TET3 SBSPON LEP HPSE COL17A1 NECTIN4 TPBG CXCL9 RPS17 ARNT2 FSTL3 BHLHE40 CCSAP SERPINB9 CGB8 HLA-DRA LGALS14 DIO2 PLIN2 HTRA4 FCGR3A LYN KRT6A CORO2A ACTA2

Column: srep14107-s2.xls-DE_genes_woPEpool3-gene
Caption: Supplementary Table S3
Genes (16): NCMAP CGB2 HTRA4 IGFBP1 RPS17 LYZ MAGEA4 FCGR3A ARMS2 HBG1 HLA-DRA CYP1A1 CGB1 FSTL3 CXCL9 KRT6A

Column: srep14107.nxml--Gene_symbol
Caption: amount of placental pathology involved. The results from the qPCR validation are shown in **Table 4**  Quantitative PCR validation of 11 genes with altered expression in pre-eclamptic placentae in the RNA-seqlog2FCExpression affected by pre-eclampsia statusLEPHTRA4SASH1CCSAPPLIN2Expression affected by gestational ageDEFA1/DEFA1BCGBLYZFCGR3ALGALS14Expression affected by pre-eclampsia status and gestational ageTPBG
Genes (49): TET3 ACTA2 CYP1A1 LYZ KRT6A NDRG1 NECTIN4 ZNF175 CORO2A LYPD5 S100A8 LEP IGFBP1 CCSAP SH3BP5 DEFA1B SASH1 DIO2 PLIN2 CXCL9 LYN HTRA4 CGB2 MAGEA4 NRIP1 HBB SERPINB9 NCMAP THY1 CGB8 MYO7B ARMS2 LGALS14 COL17A1 DEFA1 BHLHE40 ARNT2 SIGLEC6 HLA-DRA BTNL9 CGB1 HBG1 FCGR3A RPS17 FSTL3 TPBG HK2 HPSE SBSPON
